Paper: PMC9915441
Gene lists read by software from the paper's tables and supplementary files (Rummagene). Names were converted to human gene symbols, whatever the organism studied; row order is not kept.

Column: ijerph-20-02605.nxml--Unnamed_0
Genes (6): SLC26A3, MOS, BAD, CFD, GYPA, PC
